Paper: PMC5620555
Source: Rummagene, which extracts columns of genes from supplementary tables. Genes are given as human symbols even where the study used another organism, and not in the table's order.

Column: vaccines-05-00024.nxml--Interferon-Stimulated_Gene
Caption: and transcriptional activation system or negative regulators of innate immune activation (Figure 2 and **Table 1**)  Interferon-stimulated genes with activity against HBV and HCVADAP2ADARAPOBEC1, 3A, 3B, 3G, 3FAIDCH25HDDIT4DDX58 (RIG-I)DDX60DDX60LEIF2AK2 (PKR)GBP1IFI44LIFI6IFI27IFIT1IFIT3IFITM1IFITM3IRF1IRF2IRF7IRF9ISG12ISG20ISG56MAP3K14MDA5MOV10MS4A4AMX1MYD88NOS2NT5C3OAS1OASLPLSCR1RNASELR2AD2STINGSOCS3STAT1/3BST2 (Tetherin)TLR3TLR7TLR8TRIM14TRIM12aTRIM22TRIM41ViperinZAP
Genes (41): MYD88 TLR3 STING1 PLSCR1 CH25H IRF2 ADAP2 IFIH1 DDX60L IFI44L DDIT4 IFIT3 MX1 SOCS3 IFITM1 ADAR DDX60 GBP1 IFI6 MOV10 OAS1 TLR8 TLR7 RNASEL IRF9 TRIM14 NT5C3A OASL MS4A4A ISG20 TRIM22 NOS2 IRF7 IFIT1 IFI27 IRF1 MAP3K14 TRIM41 ZC3HAV1 IFITM3 AICDA
